Gene lists read by software from the paper's tables and supplementary files (Rummagene). Names were converted to human gene symbols, whatever the organism studied; row order is not kept.

Genes (500): SPARC, MRFAP1, RPS19, LDHB, CORO1B, YBX1, CD9, SLC7A8, WWP2, PRSS33, CDH1, RRBP1, CITED4, CCND1, SCGB2A2, COX6C, NAT1, NECTIN2, ERGIC1, FBXO32, ANPEP, GATA3, CALD1, CRIP2, CXCL2, TGFBI, CDH19, NANS, ELP2, PCOLCE, ENO1, PPP1CA, PRELP, LRRC26, LCN2, RPL30, GLG1, C1S, GPNMB, AGR3, PGM1, CXXC5, RPL28, ID1, NR4A1, RPL8, RPL27A, SQLE, GSS, UFD1, FKBP10, AARD, RAB3D, SNORC, CSTB, MSLN, MAGED2, TXNL1, FABP7, ZFP36L2, H4C3, YWHAB, GNB1, HLA-A, GPAA1, ANP32E, TMEM205, BSPRY, PRSS23, PLOD1, CKS1B, UBC, SPR, COASY, LALBA, TRPS1, LAMC2, B2M, KRT18, MIF, CLDN7, SCPEP1, PRSS8, DHRS7, SURF1, SPINT1, SELENOM, CXCL13, NR4A2, RPL37, CP, SCGB1D2, CHD7, CYP24A1, RPL23A, ALDH9A1, PSMB5, MLPH, COXFA4L2, RARRES1, LLGL2, GALNT6, PDCD5, CLIC3, EFR3A, SUSD2, RCN3, LAMA2, MFAP2, ACOX2, FBLN5, RPL18A, DPYSL2, MAP4K4, CYP27A1, MRPS7, PSMB7, FBP1, CA12, PON3, CEBPD, GJA1, DEGS2, TIMP3, KRT6B, MUC2, SLC25A5, RPL13, NHERF2, EMP3, CDKN2A, KRT14, LOX, KLF10, FKBP9, NUDT5, PLPP5, MFGE8, GGH, TMBIM4, ACP5, VKORC1, NPDC1, MXRA8, IGF2, PSCA, COL9A2, APOE, RAB11FIP1, KRT8, RPL19, EAPP, SYNGR2, CRYBG1, UAP1, CXCL1, GDF15, DCXR, EMP2, H1-2, TCEA1, FAM3B, EIF3M, ITGB1, SLC22A17, CCT7, PPIB, SLC39A4, TIMP1, CLDN3, DDR2, MRPS30, FTH1, NUPR1, IFITM3, RPS8, ANKRD30A, PDIA3, HID1, ITM2C, LY6E, INTS1, AUP1, CEBPB, PTX3, CA2, TSPAN4, CAVIN3, SEC31A, PSMB4, HSPA2, DALRD3, CAVIN1, A2M, SRARP, CGA, RABAC1, CREB3L4, C1R, RHOBTB3, GUSB, DLX5, MMP7, ANXA5, COL2A1, ETNK2, AGR2, SAA1, RPS2, THBS1, ST6GALNAC4, CHI3L1, PLAUR, SNAI2, ATP5PD, LAPTM4B, S100A16, C8orf82, NUBP2, TRAM1, CKB, FTL, PSMC5, BGN, SNCA, CAV1, FN1, BLVRA, CAMP, PIH1D1, DUSP1, SLC35B1, FAM234B, RPS27, BLOC1S3, CRLF1, NECTIN4, ERRFI1, COL11A2, MT-ATP6, PLOD3, RPS12, PDIA6, ECRG4, CTSF, ANXA1, PRR15L, COL1A2, ASPH, SMIM14, AXL, CYB5A, ITGB8, MYO10, TPM2, IFITM1, YIPF3, CALU, GART, CALCOCO2, SDR16C5, AZIN1, MAPK13, SDC1, RDH10, RPL36, LY6D, GAL, PLAAT4, CAPS, WNK1, PDK3, SLC25A39, FNDC3B, TACSTD2, PALLD, EIF1, ESR1, TSPO, PSMA6, CCDC88A, MDFI, SLC3A2, CYYR1, SLC39A11, LTAP1, TENT5A, CLIC1, XBP1, ISLR, PABPC1, TMSB4X, COMP, CA8, VIM, CNN3, NUDT16L1, CRIP1, DDIT4, ARHGDIB, PRKDC, PCSK1N, YWHAZ, TRUB2, SLC35F6, ID4, RPS6, CFD, CEACAM6, MT2A, GDPD3, CHRAC1, MUCL1, NSD3, PRDX4, CD63, CSRP1, CCN1, APLP2, SLPI, HAPLN1, SELENBP1, UBE2V2, TMEM141, AP1M2, ELANE, PEG3, CD74, DYNC2I2, CTHRC1, TFF1, FXYD5, GPRC5A, RPS9, CD44, SOD2, RTN3, CLDN10, PCMTD1, TUBG1, CPQ, GRB2, RPL32, ANGPT1, GSTP1, PRNP, HSCB, EFHD1, SUSD3, S100A14, TFDP1, FSTL1, BAMBI, PGK1, ACAN, TNFRSF11B, RPS15, SGK1, LGALS1, S100B, SCAMP3, BOP1, HEXA, CRABP2, RPS20, MIA, ANXA9, RPL13A, SOCS3, DUSP4, NDRG1, AAMP, CLDN4, MOXD1, PKM, CTTN, TUBA1B, GSTM3, RPS11, HMOX2, S100A4, IL32, S100A6, ELN, EPCAM, IGFBP7, SPDEF, SERPINE2, MT-CYB, RPS18, NNMT, CTNNB1, RUSC1, ETNK1, NPC2, CDH3, CHP1, PNRC1, CSRP2, SCRG1, COL8A1, RPLP1, TUBA1A, ADAMTS1, TRIB1, UCP2, TMEM176A, RPL34, MZB1, CAV2, LYPLA1, TFF3, IMP3, ELF3, TSPYL1, TMUB2, USP22, ARFIP2, MLST8, SLC39A6, HAGH, PLAU, STARD10, FMOD, FRZB, H2AJ, RAB2A, SCARB1, SDCBP, PDIA4, CRAT, GPC3, RAB11A, VDAC1, DEK, UGCG, ACTA1, NUDC, ATP6V1G1, TSPAN1, POTEE, KLF5, ARRDC1, RPS16, COPZ1, TUBB4B, PPP4C, RTF2, PSAP, PSMC4, BMPR1B, RPS3, PLD3, S100A11, RPL7, PDZK1IP1, WIF1, NMB, CHCHD7, MRPS34, PISD, SPIDR, DHRS3, RPL31, MSN, CALML5, BSG, UCHL1, TAGLN, MGP, TSC22D3, COL9A3, SDF4, TMSB10, FBXO2, KRT19, CCDC80, TMEM79, BPNT2, MCM4, CYBA, CCN2, LGALS3BP, S100A10, ID3, SFRP1, QPCT, P4HA1, FZD9, PAM, NHERF1, APP, SDC2, ATF3, SH3BGRL3, IGFBP3, B4GALT1, H3-5, LITAF, ECM1
Column: jci-134-164227-s201.xlsx-Mesenchymal-like-gene

Genes (75): HILPDA, NHERF1, RAMP1, IFITM1, ACTA1, SDR16C5, DEGS2, NHERF2, AARD, NFKBIA, BGN, STARD10, MOXD1, CHI3L1, SLC12A2, KRT23, PPT1, SRARP, SCRG1, ACAN, CXCL13, ROPN1, CYBC1, SUSD2, KRT18, SYNGR2, P4HA1, PISD, SUSD3, GDF15, INTS1, NAT1, IFI6, PRSS23, TIMP1, ACP5, CDC20, CXCL2, GSTM3, ZG16B, SCGB2A2, CD24, GALNT6, ECRG4, HID1, RCAN1, PSCA, AZGP1, SPDEF, MLPH, TSPAN1, BST2, CRELD2, LALBA, B2M, CLU, KRT15, ROPN1B, SERPINA5, XBP1, LGALS3BP, CRYAB, GATA3, NDRG2, PHGDH, CALML5, PLAAT4, CTSA, S100A2, SCGB3A1, BMPR1B, KRT19, SORBS2, KRT8, IFITM3
Column: jci-134-164227-s201.xlsx-EMP_Intermediate-gene

Genes (432): AGR2, DHRS7, ACSL3, MYL12B, PPP1R1B, EFHD1, ADM, C1GALT1, HERPUD1, MT2A, HDAC2, OCIAD1, B2M, EIF4EBP1, HNRNPA2B1, CRABP2, RPS28, COXFA4L3, TRAM1, RPS19, GADD45B, PSME2, PRSS8, NOP53, AGR3, PKIB, COXFA4L2, DYNC2I2, PERP, HSPH1, HSPB1, H3-3A, NPW, VEGFA, ATP6V1G1, RPS20, AREG, PLAC9, RPS21, RPL18, UGCG, COA3, MIEN1, EPCAM, RPL8, ATOX1, SNRPE, TTYH1, SELENOT, ANTKMT, TECR, RPL34, RPL27A, MGST1, PEPD, FBXO32, SELENOH, DCDC2, CRIP2, BAMBI, SLC39A4, P4HA1, PPA1, CLU, FXYD5, EMP2, VKORC1, TMSB4X, TPM3, GATA3, CREB3L4, OCIAD2, CALU, NSD3, BTG1, ARRDC1, CRIP1, TMEM205, RHOBTB3, AQP5, MTA1, PRDX5, BEX4, COX17, SCRG1, WWP2, RPL13, NAT1, TMBIM6, RPS11, YWHAB, PYCARD, MT1E, UBE2V2, ATP5MK, MUC2, HSP90AB1, H1-2, S100A4, ERGIC1, TXN, CHI3L2, LAPTM4B, EBPL, LDHB, SUSD3, ARPC5, SIAH2, PEBP1, TIMP3, NDUFA2, TIMM17B, SEC61G, RPL37, EID1, RPLP1, PLEKHF2, APOD, RPS16, UBL5, A2M, UBC, CD81, AZGP1, FKBP3, ESR1, HEBP2, RPL13A, RPL7, GGH, SLC25A5, TSTD1, CLEC11A, ID1, PRKDC, RSRC2, EDF1, MT-ND6, DNAJC1, S100A14, SLPI, RPS27A, ZFP36L2, UCHL1, FABP7, EIF3M, ATP5MC1, CKS2, RTF2, METRN, MT1X, DUSP2, VPS29, NDUFA8, TSPAN4, PIN4, TAGLN, SRP9, NPDC1, MGST2, CCT2, DUSP23, ATP5MC2, GRINA, TCEA1, CAVIN3, PSME1, COX6A1, RPS8, ZNF703, PABPC1, CFD, ZFP36, PBX1, CTSD, HSP90AA1, ARL6IP4, FRZB, CST3, COL9A2, MLPH, KLK7, GADD45G, ELANE, JUN, BTG2, CLDN3, PLAAT4, KLK6, NR4A1, NPM1, CHMP4B, SCGB3A1, DYNLL1, ARPC5L, RPL22, KRT19, SDR16C5, CLDN7, CYB5A, RPN2, CCND1, NUPR1, SMIM14, FTL, UBE2L3, NNMT, S100A16, PCBP1, FOXA1, TACSTD2, RPLP2, PPIB, ACAN, ENO1, TMEM64, DCPH1, MACROH2A1, TSPAN13, SPHK1, MIA, ATP6V0E1, SDC2, RPS12, PLAAT3, SLC2A1, PRXL2A, DDX5, COMP, CISD3, PCMTD1, TPM2, MRPS34, LGALS3BP, SSNA1, BTF3, PRDX4, PRSS23, RPS27L, CALML5, RGS10, ELN, GLO1, CLIC1, YWHAH, SERP1, PHPT1, HSP90B1, FBP1, FBXO2, RRBP1, TRMT112, COMMD3, RPL37A, H2BC5, NUCKS1, PSMB7, PAXX, MAL2, IFI27, NDUFB4, FDPS, MRFAP1, RPL18A, XBP1, CHCHD7, TXNIP, ASAH1, NDRG1, CRABP1, TMEM141, IGFBP2, LAMTOR1, CYBA, RPS3, CEBPD, STARD10, CA2, ATP5PD, COX6C, IGF2, NDUFS8, S100A1, CCN2, KLK5, EVL, CRLF1, ENSA, SET, COL9A3, MUC6, SPDEF, KRT17, RPL36AL, COX8A, RPS9, PDIA6, PLPP5, POMP, NHERF1, COPZ1, ELP2, VAMP8, MGP, CCDC80, ABRACL, RPL31, CALD1, EIF4A2, SUMO2, RPS6, NDUFC2, COL2A1, ZDHHC12, APOE, RPL11, ARF6, COL11A2, MSLN, SCGB2A2, MRPL41, HSPG2, SLC39A6, IFITM3, SCGB1D2, JUNB, RAB25, SERF2, SNORC, ANGPTL4, P4HB, FOS, VDAC1, HMGB1, EMP3, SURF1, PDIA4, THBS1, COPZ2, TMBIM4, SOX9, H2AZ1, CFL1, XAGE3, ISLR, MFAP2, SMIM22, HACD3, DNAJC19, FOSB, RND3, SYNGR2, GLUL, PSMB3, KRT18, ADIRF, HAPLN1, SOCS3, CD9, RAB11FIP1, FXYD3, MOXD1, ITM2C, CENPW, BSG, CENPX, SKP1, RAMP1, ASPH, FDCSP, RAC3, ANKRD30A, CACYBP, HINT1, RTRAF, GPC3, LGALS7B, S100A7, SNAI2, RCN3, RPS5, NHERF2, BST2, GGCT, VIM, SCCPDH, EIF3E, MYL9, BLVRA, LSM1, APP, CD24, NPB, CD46, IGFBP7, N4BP2L2, LY6E, ERRFI1, S100P, CPQ, DDIT4, SYT1, MMP7, PPP4C, BGN, CTHRC1, SRP14, ARF1, RPS24, JTB, BNIP3, UQCR10, ID4, COQ4, BSPRY, PPDPF, NR4A2, MTIF3, RPL28, S100B, COX4I1, CA9, KRT8, NPC2, UQCRQ, ARPC3, TFF3, KRT14, INTS1, RPS18, TFF1, RPL30
Column: jci-134-164227-s202.xlsx-Epithelial-like-gene

Genes (676): PTGES3, KLK7, EIF4A2, S100B, TMED3, AZGP1, SET, DDAH2, DPY30, HDAC2, PPIB, MIEN1, CALU, HDLBP, C5orf46, RPS7, HES1, PAM, WDR1, EVL, OGFRL1, PSME1, MBNL1, SCCPDH, PSMB3, SNAI2, MT-ND2, SKP1, BST2, PDCD4, MOXD1, RGS10, LAMP2, ID4, CCDC88A, PMEPA1, PRRG4, RPL41, DUSP23, MYO6, TNFAIP2, DCDC2, UFD1, VAMP8, CALM2, TMEM64, CTSC, RND3, RPL37, PLOD3, P4HB, NDUFA2, MFAP2, SCGB1D2, DYNLL1, CLIC1, CD320, ATP5MC2, COX6B1, PON2, GGH, JTB, HMGB1, PGAM1, CLDN7, S100A11, SELENOT, SFRP1, TRPS1, COL11A2, RAB11A, RPL28, SLC16A3, PYDC1, TMEM59, MYL12B, PSME2, PYCARD, EBPL, RBP1, LDHA, PEG3, EHF, HSPH1, PHLDA2, PRSS8, EIF5, CTTN, AKR1C2, ENSA, CREG1, HSPB1, NDUFS8, LPIN1, UGCG, RAB5IF, KTN1, TMEM141, U2SURP, ATP1B3, KRT19, CCNL1, NTRK2, MACROH2A1, RPL8, TRMT112, TIMP1, PIN4, S100A16, CLTA, DDX17, CSNK1A1, SMAP1, FTL, PKM, RPL27A, PRXL2A, STMP1, ARL4A, GJA1, TPM2, SH3BGRL3, ELP2, DNAJC1, CAVIN3, NPM1, CXCL14, DDIT4, BUD23, PCSK1N, DSC3, COX6A1, HSP90AA1, FKBP1A, RPL7, SAP30, SRM, GAPDH, RPL10, SMCO4, LAPTM4A, LSM7, OAT, MTIF3, ATP5ME, KRT7, TTYH1, LGALS7B, ELOC, P4HA2, MCTS1, EFEMP2, PERP, COL9A3, NHERF1, CFL1, SLC75A1, CD109, RPS5, NHP2, RPS13, TXNIP, PGM1, RPL23A, GABRP, ARPC3, HILPDA, ARLN, TMEM208, MXRA8, SOD3, IGF2, BAMBI, MT-CO1, LOX, CALR, WFDC2, RPS3A, CDC42EP5, DDT, ELF5, EIF6, C19orf53, MGP, KRT18, SDC2, RPS12, CPQ, CDH19, EPCAM, MT-CO2, KLK5, FDPS, NUCKS1, CCND1, DUSP2, COL9A2, EIF1AX, SH3BP5, CAPS, MUC1, C1GALT1, C1orf122, TTC1, CLEC11A, PEPD, PAXX, SCRG1, OFD1, TFF3, MRPS34, NDUFA8, MYL9, RPS20, LGALS3, HNRNPA2B1, MLPH, GOPC, SIAH2, EMID1, NECTIN4, TSPAN4, KRT5, TSTD1, H2BC5, PPA1, BSPRY, LAMTOR1, AARD, SEC61G, CXCL2, HNRNPAB, HSPG2, CST6, GIPC1, CSPG4, FBXO2, ZNF703, SDR16C5, FKBP3, GCNT2, KRT8, FKBP4, TMEM123, FBP1, LY6E, KLF6, RABAC1, CAPN1, GPC3, CTHRC1, SSR4, ABRACL, RBBP7, ATP6V0E1, ITGB4, MARCKS, KRT14, RTN3, RPS21, RPS9, SLC6A14, FABP7, PBX1, ADIRF, CHORDC1, LRRC26, JUP, BLVRA, ITGB1, CACYBP, GTF2A2, SLC2A1, NICOL1, ARPC4, IRS2, RPN2, CD24, COX7A2, PKIB, CCDC80, PFDN6, RPS18, CALM1, BIRC3, PLAC9, WWP2, RPL18A, TAGLN, RPS24, CP, DHRS7, TMSB4X, ZCRB1, MGST1, MMP7, HINT1, MT-ND4, DYNC2I2, TRAPPC1, RPL17, BHLHE41, MPC2, LMNA, DLX5, KDELR2, SNRPB2, LY6D, MTA1, PLAAT4, SMIM14, TXN, COX6C, ITM2C, IMPA2, TNFSF10, PRKDC, PSENEN, TMEM205, SVIP, XAGE3, LAPTM4B, PCMTD1, B2M, ABCC3, ATP6V1E1, SLC12A2, TMCO1, VEGFA, UBL5, DSC2, ID1, PEG10, TPM3, HEBP2, H3-3A, CYB5A, OCIAD2, MT-ND5, TMBIM4, LMO4, DYNLT1, IGFBP7, BID, UBE2A, ATP5MG, ERRFI1, EMP3, PSMB8, RPL13, CDH1, ATP5MC1, BLVRB, ARL16, DSP, MRPS6, MAL2, PDIA3, CRIP2, CITED4, NR4A2, RAMP2, PDCD6, SLC4A1AP, ENO1, RANBP1, GNAS, COX17, TM4SF1, SPDEF, RAB25, MT-ND4L, RPL30, VGLL1, CD59, MT-ND1, ATP1B1, CD46, MGST2, GLO1, INTS1, GPX1, CHMP4B, AGR3, DYNC1I2, TOMM7, XBP1, CXADR, IL32, GCSH, RAB34, SNORC, SYAP1, RPL13A, RPS16, RPS29, CHMP2A, EMP2, ILF2, RAB11FIP1, SQSTM1, CD82, RCN3, TFCP2L1, CD9, CYBA, CKB, CCT2, IFI27, SAP18, S100A14, BHLHE40, TGFBR3L, CRABP2, RPL37A, P4HA1, RTRAF, ANXA3, BANF1, DMKN, MT-ATP6, THBS1, PSMB7, SPHK1, FAM162A, COX7C, MYDGF, PON3, IFI6, CXCL3, RPL21, GSTP1, SCGB3A1, CKS2, S100P, CXCL16, NR4A1, PHPT1, DNAJB1, PRSS23, NDUFA7, CRIP1, CST3, MRPL41, COL2A1, SEC62, NNMT, S100A1, COXFA4L3, ATRAID, EEF1B2, DCBLD1, S100A4, GABARAPL2, MT-CYB, OSR2, CCDC85B, NDUFV2, EIF3M, HEXA, MEF2A, TSPAN13, PRPSAP1, MYL12A, TUBA1A, VGLL4, PSMA4, CYSTM1, TMEM70, RPL34, NHERF2, NAA20, CRLF1, TECR, PCBD1, ISLR, SLBP, LSM3, PDIA4, SOX6, MT-ND6, GATA3, EID1, TUBB, HSP90B1, CXCR4, APOD, ACAN, FRZB, CEBPD, COXFA4L2, PLSCR1, MIA, SERPINA5, TFF1, YBX3, BSG, ARRDC1, PLAG1, NDRG1, STARD10, RERG, VKORC1, PLAAT3, AHNAK, SLC16A1, HERPUD1, MTUS1, NPC2, FDCSP, DDX5, OSTC, SERP1, NPW, SOCS3, SMIM22, ATOX1, EDF1, BPNT2, NDUFA1, ANKRD30A, RARRES1, RPL11, GADD45B, CTSA, A2M, CIB1, GRIA2, CHMP2B, SPATS2L, RPLP2, GABARAP, KLK6, EEF1D, TRIM54, HSPA5, ARL6IP5, GLRX, FBXO32, CWC15, PRDX4, APP, NFKBIA, APOE, RAC3, UQCR10, SNRPD3, RAMP1, YWHAH, MT-CO3, RPS28, COX4I1, NDUFB4, RPS6, GNG5, CRYAB, NFIB, LSR, MRPL21, PET100, NPB, TMEM126B, RPLP1, RPL36AL, H2AJ, CA2, CA9, PSMB4, CDK2AP1, PLOD1, ANGPTL4, OCIAD1, MT1E, CLDN3, HAPLN1, SNRPE, RPL22L1, SLC39A6, UQCRQ, ANXA1, CCN2, KRT17, DYNLRB1, NDFIP1, PLA2G2A, HMGN1, NDUFS4, VDAC1, CHCHD7, SCGB2A2, CSTB, PDIA6, CENPW, AGR2, PPP1R1B, ADAMTS6, H1-2, ASPH, ATP5MK, COPZ2, HCFC1R1, PGRMC1, JPT1, UBE2V2, CALD1, TRAM1, UQCRH, S100A7, RCAN1, MDFI, MT-ND3, RIPK2, MRFAP1, SUB1, VIM, GGCT, RHOBTB3, RSRC2, SLC25A5, APRT, EIF3H, UBE2L3, EFEMP1, LCN2, FXYD3, RBM39, EIF2S2, MT2A, RPL9, EMP1, CRELD2, ERGIC3, IGFBP2, NPDC1, ATP6V1G1, CD302, HOOK2, DUSP1, NDUFB2, RNF7, PDK1, BGN, TPD52, CHPF, TSPAN6, NDUFC2, H2AC6, TPM1, CD81, FKBP7, CHI3L2, SERPINB6, TACSTD2, POMP, TCEA1, ARPC5, SSNA1, CALML5, NEGR1, RPS2, RPS27L, RPS27A, TIMP3, LARP6, TMED10, VPS29, RPS15, TYMP, SYNGR2, AREG, CLDN4, ELF3, RALY, ANXA2, CLU, MSLN
Column: jci-134-164227-s202.xlsx-Mesenchymal-like-gene

Genes (204): COL2A1, WFDC2, SNORC, NFKBIA, LMO4, DMKN, A2M, CLU, SSR4, IGFBP7, NPW, NPB, GGH, ARF5, OGFRL1, LAGE3, S100A2, S100A4, PLAAT3, LSM1, ATRAID, RHOBTB3, KRT14, ATP5ME, TIMP3, SCRG1, GNAS, LCN2, AGR2, COL9A2, PPIB, COX6B1, C5orf46, RPLP1, SCGB2A2, MUC1, MSLN, NFIB, DSP, MT-ND4, ISLR, CRLF1, COL9A3, NICOL1, SLC2A1, BHLHE41, ASPH, CXCR4, IFITM3, TYMP, IER2, SEC61G, LY6E, S100A1, DUSP1, IFI27, CDK2AP1, CXCL2, ACAN, KRT15, COL11A2, ITM2C, GABARAP, MMP7, IFI6, PLPP5, TMEM123, INTS1, FDCSP, CRIP1, MYO6, PCMTD1, CRYAB, VKORC1, SDR16C5, WWP2, BST2, TFF1, PLAC9, PRDX2, CPQ, PDIA3, RNF150, KLF6, CCNL1, MBNL1, DDIT4, FCGRT, RPL30, MIA, VIM, RAMP1, TNFAIP2, BIRC3, DUSP2, MT-CYB, GABRP, IRS2, TAGLN, FRZB, PMEPA1, SLC39A6, CAPS, PGK1, BNIP3, CHCHD2, FBXO2, SOX4, CD24, DCBLD1, TFF3, HAPLN1, PPP1R15A, ARLN, MYL9, SPHK1, MT-CO1, RARRES1, SCGB1D2, P4HA1, RCN3, BAMBI, GCNT2, LPIN1, TUBA1B, FAM162A, SFRP1, CD59, MT-ND3, SERPINA5, ADIRF, SDC2, AGR3, PRDX4, FTL, SLC12A2, MT1E, COPZ2, ANKRD30A, XAGE3, TIMP1, PDIA6, MOXD1, S100P, PYDC1, RPL17, TSPAN13, CD81, ANXA1, RPL18A, CALML5, MT-ATP6, CXCL3, TMEM70, CCDC80, TUBA1A, RPL36A, CDKN2A, KRT5, KRT18, MGST1, MT-ND1, MT-ND5, NNMT, BSG, ELF3, ANXA2, HSP90B1, CLEC11A, MFAP2, CSTB, GPC3, ELOC, DSC2, S100A13, KRT17, S100A7, HILPDA, MT-ND2, CALU, NDRG1, H2AJ, CXCL14, KRT7, JUN, RPN2, PON2, XBP1, PRSS23, BUD23, TMSB4X, TPM2, EMP3, RBM39, PDIA4, TSPAN4, TFCP2L1, RPS20, SNAI2, IGF2, CHCHD7, RPL37A, CCN2, PEG10
Column: jci-134-164227-s202.xlsx-EMP_Intermediate-gene

Paper: PMC11364385 (part 11 of 11)
